Paper: PMC8387103 (part 2 of 2)
Gene lists read by software from the paper's tables and supplementary files (Rummagene). Names were converted to human gene symbols, whatever the organism studied; row order is not kept.

Column: Table_6.xlsx-cl6-gene_name-cluster_6
Caption: Click here for additional data file
Genes (663): MRPS23, SAE1, TTYH3, DCUN1D5, TARBP1, ELK1, RBM28, SNCAIP, TXLNG, TSEN2, FTO, FMNL2, GTF2IRD1, ERCC3, GJB4, GABRD, SPICE1, CACYBP, CDH3, WDR3, SLC7A1, AKAP11, SLC41A1, KDM1B, AGRN, CD55, FOXQ1, C2CD4A, MAGEB17, DEK, RACGAP1, IFI6, TBPL1, RRP15, LRP11, PABPC1L, PSPH, SLC29A1, IFT22, TBC1D19, RSL24D1, PTK7, PSMD14, CDC6, UBA2, ANKS6, MID1IP1, NOM1, TEX10, NOX1, TULP3, WDR75, TPP2, LRRC8E, DCBLD1, DPY19L1, TSNARE1, PLOD3, EEF1E1, CFAP251, ETV4, XRCC1, CCNB1, EOGT, CMSS1, ZBTB12, ZNF503, C1orf198, GOLT1B, LAMC2, TGS1, SPDL1, MTAP, F2RL2, TRIB3, IMPDH1, MKX, PSAT1, PHF19, RAD1, LIMS1, RANBP6, NREP, POFUT1, SHMT2, GRHL1, UBE2V2, DOCK9, XPO5, PABIR2, ANAPC1, PLAA, NOL6, CDCA7, NUDCD1, GRIN2D, RCBTB1, UMPS, PSME3, STX1A, POLE3, TRMT6, PRPF4, AJUBA, MCM10, ZNF146, WRNIP1, RAB11FIP5, ATAT1, SGO2, STXBP1, EEPD1, CCT3, STK38L, PPIA, SLC2A12, KNSTRN, RPIA, PSMC2, BICDL1, ZNF239, TRIM2, CKAP2, TNS4, INPP4B, KHDRBS3, MPZL1, YWHAG, CSE1L, DBF4, SPATA13, AGO2, PKP4, PNO1, SSC4D, CHRM3, UTP20, POLR3E, SCD, NCBP2, TOMM34, NOL8, DPEP1, GMPS, LSM14B, TEAD1, BAG2, TESC, CCT6A, HSPD1, BMP4, ACTN1, RXYLT1, BZW1, ZDHHC9, ATR, ZNF74, CAMKMT, ASNSD1, ITGAV, GNPDA1, NUP107, RRS1, XRCC5, IFITM3, ADSS2, FUS, SLC22A3, GNL3, NOC3L, UBE2T, MRPL15, NEK2, UTP6, GTPBP4, RFC3, TPBG, HILPDA, TFAP4, SET, SERPINB5, NUP62, APMAP, SPAG1, TPM4, SMOX, NEK5, PPA1, CTNNB1, AARS1, IPO5, MRPL36, BMAL2, CSTF3, CCT2, PANX1, MTFR1, URB1, SIGMAR1, PPIL1, SLC5A6, WDR4, ENOPH1, B4GALT1, ITGA2, DNAAF11, MRPL32, RIC8A, ACOT9, USP12, ABCC10, LRRC8A, UQCC1, GRPEL2, FOXK1, UBAP2, KIF23, RPF2, FZD6, CUL4A, MTBP, RIOK1, CETN2, FBXL6, CDK2, NELFCD, DIAPH3, PODXL, ARRDC3, LMBR1, LTBP1, ZBED8, C11orf58, ADAMTS9, LYPLA1, NAT10, AGT, OSBPL3, IQGAP3, KCTD20, OSBPL10, TM9SF4, BORA, TTPAL, UBE2C, IGFL4, CAMSAP1, NUCLEOLIN, BRIX1, ARL10, PRKDC, GID8, CPNE7, ARID5B, NKRF, ZDHHC20, GSPT1, ZFP64, LZTS3, WDR72, PAK1IP1, HOXA11, KPNA3, YEATS2, RNASEH1, ZNF717, STK26, PKP1, SHCBP1, ZNF391, GART, CCDC86, CELSR3, RPS17, LIME1, CCT5, STX16, QSOX2, ZMYM2, ZFP36L1, LYAR, PHLDA1, CFAP263, LDHB, SNTB1, JADE3, XPO4, CRIPTO, ERO1A, SPIN3, RBM39, TPX2, PCDHB14, CAMSAP2, URI1, RUNX1, NUDT15, EIF2S2, MIPEP, EIF3H, SLC35B2, IFFO2, PLXNA1, STRAP, CDV3, PITPNB, WDR43, SAXO5, TGFBI, TMEM165, IARS1, KRT80, RIPK2, PRSS22, AHCY, RMP64, POLR1B, MRPL50, HEATR3, VMA21, IFT54, USP39, LTV1, BYSL, RAB22A, AAR2, NUP42, UTP4, ANLN, KDM5B, MTDH, ATP6V1E2, GABRP, MPLKIP, SF3B3, RUVBL1, TRIP13, ZBTB35, IFT81, PUM3, UXS1, PIBF1, CBFB, BLACAT1, GPCPD1, DCTD, EPHX4, TMEM185B, NAA20, DSCC1, DUS4L, HSPA8, CBX3, HOXB8, HMGB1, MAD2L1, NCAPG2, TSLIG3A, FOSL1, BTF3L4, YTHDF1, MEX3D, TFAP2C, BFSP1, MSANTD3, GARIN5A, NME2, TSN, CGAS, TMEM158, KIF21B, LMNB2, POP1, EPB41L2, NUP93, TRIM27, CYP27B1, TRAF5, C5orf34, MAGOHB, STRIP2, RPP40, IPO7, ANAPC13, RHEB, MIMS2, HNRNPA1L2, SACK1D, ARMC10, GTF3C3, ASPH, BAG3, WIZ, PRMT3, HYAL2, PPM1H, KRT75, PPL, MRPL3, FAM227A, PDCD2, CDC16, SLCO4A1, ACVR1, DDX18, CCT8, HJURP, MRM2, MEST, SQLE, KLHL31, RRP1B, BMPR2, ECT2, GTF2E1, FHL2, DNAAF5, L3MBTL3, HSP90AA1, KLHL42, NSUN2, ACSL1, TCF3, CFAP97, PNPT1, CPSF6, TMCC1, PABPC1, PCSK9, SRMS, RASAL2, REXO2, EIF2A, NUP58, PCMTD2, CIBAR1, NIFK, TMTC4, PTP4A3, TXNRD3, XPOT, CSRNP2, MMP7, CDCA4, HDAC2, PTPRG, SMYD2, EIF5A2, NIP7, GPATCH4, DDX27, FNTA, KIF3C, RUBCNL, SLC39A6, FKBP14, TPD52L1, ENTR1, DUSP7, RPL7L1, LY6G6D, CBX8, TBC1D16, ANO1, PKNOX1, TICRR, POLB, HAUS5, MYC, CTPS1, LRATD2, IQANK1, NMD3, SMOC2, NSMCE2, RAD23B, FAM91A1, MORC2, ZC3HAV1L, RAB23, UBE2H, OGFOD1, TAF1D, ZC3H8, AP3D1, TIGAR, DNAJB6, TMEM267, FREM2, THOC7, STK36, TRIM29, CCNP, PEX5, CFAP20DC, PLEKHG4, CELSR1, SSB, ACTR3B, MBNL2, TSEN15, MTERF3, MANSC1, CXCL11, SLC41A3, RPGRIP1L, PAIP1, LHFPL7, ILF3, CD46, RCL1, GINS3, SH3PXD2B, HSP90AB1, EEF1AKMT3, RAN, YAP1, DNAJA3, SLC15A4, MTHFD1L, PUS7, CEP20, GTF2F2, C2CD2, PRICKLE3, RAB36, ALG5, CLDN2, SHH, CEP83, UBA3, DKC1, ODF2, YEATS4, MDFI, WDR5, TCEAL9, IRAK1, LRP8, FTSJ1, COLGALT1, HLCS, ORC6, ZC3H15, TTK, VCP, COA7, MCM3, DNAH14, DRAM1, USP31, NOP58, TMEM237, NUFIP1, SLC35A2, SLC17A9, CKS2, CA9, EIF2S3, AP3M2, ACSL6, MMP10, PERP, SYNCRIP, INTS13, ABHD2, ZXDB, KIAA1549, TARS1, PROSER1, FKBP9, ARHGEF7, KRTAP5-1, UBFD1, FUNDC1, AMPD3, AURKA, RAE1, AVL9, PRKAR1A, DCAF13, PRIM2, IFT56, TAF1A, CEACAM5, PORCN, WDR35, NAXD, KRABD5, TIGD1, NTAQ1, KPNA2, NAA15, SLC7A5, TMEM43, DUSP4, TFDP1, STIP1, ILF2, RCN2, MPHOSPH10, KLK6, EIF1AX, DDX10, PROX1, NFYB, DCBLD2, FTCDNL1, DBNDD1, ENAH, ODC1, ESF1, MGAT5, ZDHHC8, NOLC1, SLCO1B3, BOD1, ABHD13, HAUS6, INSIG1, CDC5L, CIMIP2C, KLHL29, KRABD4, SKIL, ABCE1, ATAD2, LURAP1L, NONO, DPM1, TASP1, PCID2, CSGALNACT1, UTP25, UTP14A, CENPW, DXO, S100A11, DNAJC10, BZW2, PSMD6, WDR12, RRAGA, GPRC5A, CCNE1, UTP11, RSRC1, JPH1, PXYLP1, OLA1, MPV17, FOCAD, ACSL3, DUS3L, MORF4L2, SLC39A10, ARGLU1, STX6, TG, ST7, ZNF354A, EIF3E, MTHFD2

Column: Table_7.xlsx-M_S-Row_names
Caption: Click here for additional data file
Genes (1283): TGIF2LY, RRP1, OTX1, ZNF326, CEP170, HSPA8, TRIM41, PTCD3, YBX1, ADRM1, PSMA5, SRM, BMS1, GNG10, XRCC6, PUF60, TCP1, SRP72, PPIL4, LRP5, PCID2, STAU2, SLC25A5, NKRF, EXOSC7, CALR, SMC1A, XRN2, PCDHAC2, RPS2, HNRNPUL2, NOP53, IGFBP3, SYF2, MAST4, S100A8, PAICS, ETV1, TRIM28, EIF3CL, TRIM8, CCDC9, LIMA1, RAB28, CCT7, MAD2L1, CBR3, EGFL7, SUGT1, PWP2, LARP4B, ERH, RPS27, ETFA, COPA, DRAP1, ATP5PB, RPL28, SRP14, SNRNP70, NUP93, KPNB1, HSP90AA1, RPL7, WTAP, MRPS26, BCL10, MAP1LC3C, POLR2I, MT-CO2, RPL6, ZYX, PA2G4, KRT6B, TXNDC5, H3-3A, RPF2, RPL7A, NDUFV1, NPM1, ZNF655, NOLC1, IPO4, TFIP11, CDC40, EFTUD2, PHB1, RPS12, NOM1, ZNF436, CHRNG, ZC3H8, H2AC25, FMR1, HSPE1, ARF3, NACA, NOP58, GDI2, ARHGEF18, SFPQ, BCAP31, CDK9, EEF1G, CPSF7, UPP1, DHX8, HP, HNRNPU, LYZ, KIF2A, TUBB4A, CDC37, RPSA, RPL36A, GAPDH, C19orf53, UTP6, SPCS2, EEF1A1, PARK7, DDX47, IGF2BP2, SRPRB, PSMD3, GIMAP7, PDAP1, AZGP1, TARDBP, SEC13, PKM, SMC2, SNRPB, RPL5, LDHB, PURB, HNRNPL, ATAD3B, DNAJA1, DNAJB6, CLU, ARHGAP15, MYO1C, MRPL9, LTF, PPP1CA, NELFE, HNRNPH1, TMPO, PRDX1, PPP1CC, IDH1, JAK1, PSME1, ZFR, PROS1, SRRM2, CCT6A, TUBB2A, DDX50, FRG1, RAB11A, BAG2, GLUD1, GNPDA1, ETFB, MYO7A, C1QBP, MFAP1, PRDX4, RAB1B, EIF3G, GALK1, KRT5, BCLAF1, RPS27L, RAB15, PDIA4, PPIL1, PSMC5, RNF114, MAPK6, AIFM1, ZFP37, EIF4A3, CCT5, EIF3B, MRPL11, NMT1, ZNF566, RPL22, HNRNPF, SMNDC1, BDH1, RPL32, RPLP1, CLNS1A, MYL6, RACK1, SEPTIN11, RPLP2, MBNL1, NUDT21, RBMX, RPS29, CDKN2AIP, PPIA, PHF8, TRIM4, CLPP, CPSF6, EEF2, CALM3, NIFK, HSP90AB1, DDX21, MRTO4, EWSR1, NSFL1C, DHX38, PRKCSH, GLRX, OAT, DYNC1H1, TOP1, POLR2B, SERPINH1, EIF1AX, TIMM50, GNL3, CCDC124, RCL1, RPS25, EIF2AK2, CBX6, HRNR, ZNF143, NEK5, H2AC20, RPL7L1, FLG2, YY1, LASP1, KRT77, AHCY, MYCBP, TAF4, SRSF7, TRIM38, NGDN, YWHAG, PUM2, GRWD1, MIGA2, EIF2S2, RBM7, SIPA1L1, EIF3H, SPTBN1, CHTOP, DYNC1I2, ACTN4, EMD, FAM194C, ALDH2, CCT4, SNU13, SUPT16H, CHST6, PNN, PCBP1, SUB1, YWHAQ, SCARF1, RPS6, GTF3C3, TERF2IP, NUMA1, TOX4, GPI, LSM12, MVP, RBM6, DDX1, N4BP2L2, ZSWIM5, ALAS1, HSPA1B, CD2BP2, YBX3, SRFBP1, GEMIN5, WDR75, PGAM5, PRKRA, TPM4, DHX15, CSTF1, RPL23A, PSMD14, CAPRIN1, PPHLN1, RAMAC, PNO1, FAM76B, MRPL3, DIMT1, UTP14A, URB1, RAB2A, PSMA3, RPL37A, DDX56, ELAVL1, SPATS2L, PRPF31, WDR1, G3BP2, NCBP1, RAB7A, SLC25A3, FUBP1, PPT1, PDIA3, DSP, TRAF2, CRYZ, GNAS, SNRPC, RPS16, REC8, KRT17, CORO1C, CCT3, RPL18, MARS1, MPHOSPH10, AGMAT, RRS1, PC, HNRNPH3, SH3BGRL3, ISG15, TXNL1, LPCAT1, FUS, SNRPB2, PPP1R9A, TXLNB, ENO1, LRRC47, FUBP3, PGK1, RAB43, HSPA9, ANGPTL4, RPL14, ATP6V1B2, TJP1, MYO1B, CPSF3, CASC3, SLX9, SPATS2, TPM3, RPS17, S100A6, AATF, ZNF24, PDLIM7, DDOST, SKP1, MACROH2A1, PRPF38A, UBAP2L, NOP10, EPRS1, MAPK1, NEK10, LARS1, CASK, HELZ, CALR3, PTGES3, SRSF2, LMNB1, DDX18, NCOA5, KRT16, DCAF13, H1-0, CHCHD3, PSMB1, SNX9, WBP11, MTCL3, LGALS1, CHMP5, FAM120A, SNRNP40, HSPD1, CHAMP1, ATP5MG, NAT10, PFN1, RNF113A, CNDP2, CHERP, TBC1D3E, GTPBP4, EIF4B, LARP7, TOR4A, EBNA1BP2, SNRPG, RPS19BP1, ATXN2, ARCN1, OLA1, BST2, PRSS1, U2AF1, RBFOX3, DHX30, MTHFD2, MTPN, TRIP6, DDX41, SF3B6, CSE1L, FTL, SDF4, ANXA5, CCN1, ATP9B, FYCO1, EZR, ELOB, TRIM25, ZRANB2, HBA1, ELOC, NUP205, TPD52L1, PPM1B, RPL21, CTPS1, RPS4X, PURA, LRBA, NOL11, MAT2A, PDCD6, PTMA, KIF5B, HNRNPA2B1, SEC16A, CSNK1A1, PLEC, SPOUT1, SNRNP27, CCDC12, SON, RBM4, CORO2B, SNW1, FBLN5, RTRAF, WDR33, ARGLU1, CEP70, NOP2, TKT, HNRNPK, NAA35, PSMB4, CARD9, SAP18, RPL36AL, RPS15, NOTCH2, THOC2, LIMD1, SURF4, SNRPA1, SCAF4, PLRG1, RAB10, MTREX, PAIP1, HOXA1, CPS1, RPLP0, ERI1, RSL1D1, DNTTIP2, RPS3A, LYAR, SRSF1, KIF1C, RBM42, LAMB3, RTCB, UTP3, C11orf98, RPS13, CAD, RBM14, CLPX, LSM7, GPATCH11, PPP6R1, RAD23B, CS, SRSF3, RPL3, MARCKSL1, CTNND1, WDR3, ASAP2, POLDIP3, YTHDF2, PFKP, HLA-C, STK38, SERPIND1, CFL1, EIF3I, FLOT1, LARP1, PRPSAP1, RBM5, ATP5F1A, ATXN2L, GART, SRSF10, MYL9, LAS1L, MRPS22, NOP56, GLYR1, NME1, ILF2, BRIX1, C2CD2, KRT82, S100A11, ACTL6A, EEF1D, EIF4H, RANBP2, NOL10, RTN4, HMGA1, LSM6, REXO4, HSPA1L, CLIC1, TRIM27, KRT9, RPS5, CACYBP, YTHDC1, PTBP3, TSLIG3A, ARF4, WDR12, PCBP2, EIF3A, ASS1, ARHGEF1, KRT1, GSTO1, RBM10, PTRH1, PRDX2, REST, DDX42, HSPB1, SNRPD2, YWHAZ, BOP1, TPD52, SAFB, EIF3E, PSMA6, ZNF639, TRAFD1, ANXA2, RAB1A, IFI16, ZC2HC1A, COXFA4, PSMC1, ACLY, HNRNPUL1, YWHAB, H4C1, GCDH, HNRNPDL, U2AF2, SURF6, ZC3H14, NARS1, SLU7, VAT1, PTBP2, ARL1, H1-4, ZNF638, TUBA1A, H1-10, LDHA, HEATR1, FARSB, TOR1AIP1, DENND5A, SLC25A10, PARN, EIF4A1, SRSF11, USP16, KEAP1, RPS11, PGD, RPL34, AHSA1, BOLA2, GAS6, TAOK2, AKAP8, YTHDF3, SLC39A7, RANBP1, IMMT, SET, UTP15, SRSF8, ARPC1B, MRM3, SF3B5, HOXC8, RPS8, RAB5C, CAND1, NR5A2, RPS27A, IMP4, PDLIM5, EIF3D, RCN2, MLF2, XAB2, RBM25, EIF5A, RBM22, HBE1, DDX54, PSMB6, NT5C2, RPL18A, PDIA6, BUB3, TDRD7, CPSF2, NUP214, GFPT2, PPA1, CAPZB, RIGI, SOD1, RPL29, IARS1, TUBB4B, SF3B4, AP2M1, USP10, DHX9, CANX, PRRC2C, CPSF4, SFN, RPL35, CWC22, PPP1R12A, RAE1, DECR1, CCDC59, NCBP3, RCN1, ASPH, UBE2NL, MYL6B, JUN, EMG1, APIP, MAK16, CTSB, SRPK2, SNRPD1, PGRMC1, CAPRIN2, RBM8A, CTSZ, ACTB, CP, NUFIP2, IMP3, LMO7, RPL10, STIP1, PTBP1, PXN, EXOSC6, TPD52L2, TFB1M, FARSA, S100A2, RO60, KRR1, MAP2K6, ATP5PO, DDX10, MYO5A, SERPINB12, KARS1, SRSF4, SF3A3, RRP15, PSMC4, DDX17, LMNB2, UBE2V1, AK1, CSTA, SMU1, GLO1, PRPF19, DNAJB2, SRPK1, SNRPF, PRPSAP2, THOC5, AP2B1, SERPINE1, ZC3H18, CD63, RAB25, SERBP1, MRPS2, EIF3K, PRDX6, GSTP1, KIF11, MIF, TNRC6B, CSRP2, SRRT, PSMD2, FREM3, SELPLG, SARNP, DDX39A, SKP2, WDR43, TRIR, ARHGEF2, PCMT1, STMN1, MRPL54, SLC25A11, HGF, PWP1, HNRNPAB, EIF3L, IK, PCDHGB7, MRPS5, PES1, GARS1, EXOSC4, PLIN3, IGHMBP2, WDR82, TERF2, SSBP1, TMOD3, RPL37, PPP1R10, RPL13, PLBD2, HMGCL, DIS3, UTP11, RPL22L1, ALYREF, RBMXL1, TIAL1, RAN, PSMA8, RPL26L1, CCT8, IQSEC1, IDH3A, IBTK, THOC6, UBE2K, PRPF4, FABP5, RAB14, NOL7, FIP1L1, RPS18, PRMT5, CHMP4B, RPS21, SAFB2, H2AC21, VMA12, HP1BP3, SYNCRIP, TRA2B, CDC73, SPIN1, RARS1, IGLL5, RNPS1, RPL4, MTAP, CPSF1, NUDT5, NSA2, AGO2, DNAJA2, RBM34, IVNS1ABP, CALML5, RNF17, APOBEC3B, BYSL, DIRAS2, UPF1, ATP5F1B, FHL2, VDAC2, RRP1B, FAU, CDH5, CAMSAP3, SMARCA5, SND1, EXOSC9, TASOR, BAG4, PSPC1, PPP2R1A, RECQL, YWHAE, SPTY2D1, DDX52, CUL4A, PSMA4, RALY, SLC3A2, RRP9, APMAP, DNAJB1, AARS1, RSL24D1, GNB4, ENTR1, EXOSC10, NEDD4, LDLR, RPL36, CHD1, SPC25, MTHFD1, NCBP2, GAR1, ATP2A2, TXN, PRRC2A, SAP30BP, MYBBP1A, RBM28, PABPN1, RBBP4, CEP350, SSRP1, MRPS23, SLIRP, ESF1, H1-2, DBN1, TPI1, CDH23, FRMD4A, PHF20L1, HNRNPA0, UFD1, RPS19, ITGB1, TRIM24, RPL38, CLTC, PRDX3, UBA1, USP39, SRSF6, RPL9, PCNA, LSM3, NOC2L, PRPF8, RBM19, PHB2, HNRNPC, P4HB, TAF15, CEBPZ, KRT14, LRRC59, CDC5L, ISY1, DDX3X, USP15, RPS23, PRPS2, PHF5A, ATIC, SF3B2, LARP4, VIRMA, NSUN2, PPIH, HNRNPH2, COPB1, NOL9, LUC7L, RBM27, RPS9, AKAP8L, CMSS1, CTSL, RBM15B, SLC7A5, SART1, ZFP36L1, RPN1, DLST, TRIM11, PRMT1, SHMT2, ZC3H13, S100A9, MAGOHB, CKAP5, OTUD4, DARS1, LONP1, UTP4, ZC3H11A, ATP5F1C, LCP1, RRP8, RPL30, TRNP1, FLNA, H2AZ2, TUBA4A, SF1, HSPA5, GTF2I, GPATCH4, ZCCHC3, DNAJC8, NOL6, MAPKAP1, DIABLO, VDAC1, MTDH, CCAR1, RPA1, CNOT1, HSP90B1, NUDC, RPL26, DHX37, SF3A2, PQBP1, HYOU1, XIRP1, MRPS9, PDCD11, PPP1CB, BUD13, PRPF6, USO1, SF3B1, ACTA1, FXR2, TBCA, RPS10, TUFM, PRPF3, CTTN, AK2, SNRPD3, RPL35A, ERCC2, TRA2A, PTS, LTBP1, THRAP3, PPIB, SRSF5, STOML2, ALDH18A1, ANP32A, ALDOA, ACTR1A, KRI1, SRSF9, RPL31, ZNF391, DHDH, MYH9, HARS1, VPS35, RPS7, ACIN1, LRPPRC, KHSRP, SRP9, KRT72, MYLK2, FCF1, RBM15, GATAD2A, STAU1, MAGOH, SSB, KRT2, YTHDC2, RPL12, PCNP, RBM17, OBI1, MYL12B, EIF3F, RPS15A, FHL3, EDF1, ALB, HK1, HNRNPLL, PSMC2, FBL, KRT6A, VCP, HNRNPD, CAPZA1, LMNA, RBM45, SHCBP1, ECH1, RAB21, MDH2, UFL1, CCDC81, WDR46, FKBP4, NDUFB9, THBS1, TLR8, CNN2, SF3B3, GTF3C4, DDX23, CIZ1, HADHB, NUCLEOLIN, RIOK1, EFHD2, QSOX2, DST, FASN, SNRNP200, AHNAK, SLAIN2, ABCC6, EIF6, MKI67, DBR1, FKBP1A, RPS28, CCDC86, GOT2, FBXO22, SLC25A22, PABPC4, CSNK2A1, TPM2, ADAR, NUP107, TEFM, SFSWAP, PAXBP1, NAP1L1, RPL27A, ACTN1, RPL15, GNAI2, E2F7, SLC16A3, DDX5, HNRNPM, ABLIM1, PUM3, ILF3, PEBP1, HLA-A, TBL3, HCFC1, RPL17, CSTF2, PRKAR2A, UTP25, HSD17B4, APOC3, U2SURP, FXR1, RPS24, LSM8, MTMR11, PSMB7, ASNS, RPL39, TYK2, RPS20, HNRNPA1, NONO, RPL24, NSRP1, ATP5ME, MMEL1, DCD, NOC4L, THOC1, SMTN, XPO1, COX5A, QSER1, YLPM1, COX4I1, EIF2S3, MRPS31, DDX20, MOV10, RPL27, LSM14A, YWHAH, STK38L, CFAP20, HINT1, HMGB1, CAP1, RPS26, ALDH1B1, DHX33, DAZAP1, SERPINC1, TARS1, EIF2S1, WDR36, ANKFY1, SNRPA, RPS3, CSRP1, RPL13A, HNRNPA3, RPL10A, LUC7L2, DKC1, DNMT1, XPOT, PABPC1, RBM39, CLTB, ZC3HAV1, XRCC5, ABCB4, SEC61A1, H2BC18, BCAS2, NHP2, RAP2C, PHGDH, NASP, DUSP11, NEMF, CWC15, IGF2BP3, GCN1, STRBP, TRIM21, DPM1, AGO1, CSTF3, TUBB, RRP7A, EEF1B2, DHX36, POP1, SPIN3, FTSJ3, RPS14, SF3A1, SNRPE, ZNF572, RPL8, ZGPAT, DLD, TALDO1, RUVBL2, CALU, DNAJB12, PRPS1, LGALS3, ABCA5, KHDRBS1, ESYT1, CRNKL1, HNRNPR, IGBP1, PSMA1, RBM4B, PRPF40A, MYH14, RUVBL1, MATR3, SSR4, RPL23, C8orf33, RPL11, DDX27, COPB2, DNAJC3, SUGP1, FAM168A, CNN3, SPTAN1, AFG3L2, CHD4, KRT10, RRBP1, SEC61B, H2BC21, NTPCR, NOP16, MX2, RPL19, HDAC1, G3BP1, KMT2C, OLFML3, CCAR2, UTP18, OLFML1, DDX46, CCT2, HADHA, SRRM1, THOC3, SACK1H, AQR, PGAM1, GANAB, WDR77, PHF6, ARHGAP22, FYTTD1
